Gene lists read by software from the paper's tables and supplementary files (Rummagene). Names were converted to human gene symbols, whatever the organism studied; row order is not kept.

Genes (6): CCL5, XCL1, IL2RA, IL2RB, IL7R, MS4A1
Column: 41467_2024_48073_MOESM1_ESM.pdf-5-Unnamed_2

Genes (8): CSF3R, CLEC10A, CD14, FCER1G, TCF4, VCAN, CDKN1C, CCL4
Column: 41467_2024_48073_MOESM1_ESM.pdf-6-Unnamed_1

Genes (8): BLK, GNLY, CD3E, FOXP3, TCF7, GZMB, KLRG1, FGFBP2
Column: 41467_2024_48073_MOESM1_ESM.pdf-6-Unnamed_7

Genes (8): XCL1, IL2RB, CD8B, IL7R, MS4A1, CD40, IL2RA, CCL5
Column: 41467_2024_48073_MOESM1_ESM.pdf-6-Unnamed_11

Genes (17): ENTPD1, CD69, MRC1, CD33, NCAM1, TIGIT, CD8A, CD14, CD38, CTLA4, CD4, FUT4, IL7R, CD27, HAVCR2, CD19, CD274
Column: 41467_2024_48073_MOESM6_ESM.xlsx-B-CyTOF-MarkerList-Supplementary_Data_3B_CyTOF_marker_list; 41467_2024_48073_MOESM6_ESM.xlsx-B-CyTOF-MarkerList-Unnamed_1

Genes (9): CD27, ENTPD1, CD38, CD274, IL7R, CTLA4, HAVCR2, TIGIT, CD69
Column: 41467_2024_48073_MOESM6_ESM.xlsx-C-CyTOF-DiffExpMarkers-Unnamed_1

Genes (1577): GAS7, CALM1, PAXX, TMEM170B, OPN3, HLA-DMB, SRSF10, UBE2S, NDUFA6, TREML1, RPL34, FOS, S100A12, UBE2D1, OFD1, H2AX, CD83, FLNA, CREG1, RNF11, HCK, COX6A1, PRKCH, CD1C, NOPCHAP1, SMPD3, PRDX4, YEATS4, TSPO, PRDM1, RHOQ, GMNN, SND1, RPL9, NEK8, SGK1, TYMP, GRAP2, ATP5MC3, ASF1B, CD99, IRF2BP2, FCRL6, SLC25A3, ORAI2, SPOCK2, PSMC3, CD7, UQCRH, PPP2R5C, TPST2, GZMH, POU2AF1, PFDN5, SLC15A3, SAT1, UNC119, SCIMP, CYCS, RBPJ, PCBP1, ATM, IFITM1, GTF2A2, EZR, RPS19BP1, ZNF385A, PARK7, ARL6IP1, IFITM3, HERPUD1, PTPN18, IL2RA, GNB2, FGL2, GGCT, APOBEC3C, CORO1A, TIMM13, ZDHHC17, OST4, XCL2, CD63, STMN1, NUTF2, OSTC, GNPTAB, NAMPT, GZMB, SEC11C, ERGIC3, TPX2, ENHO, CLEC2D, RANBP1, SNRPG, IFT25, RPS3, ACTG1, PRF1, CD37, IFI44L, BIRC5, ZFAND5, TMPO, LIMS1, RAB11A, RPL32, CNP, BCL2A1, TMEM167A, SELPLG, AGTRAP, FEN1, CCR7, RNASE6, CLEC10A, DCK, FOXP1, SIGLEC10, GPR65, CFL1, MCL1, LYPLAL1, LMO4, R3HDM4, RPL18, ICAM4, IL4R, CKAP4, CD93, RUFY1, CMTM6, FCN1, NUCKS1, ITM2B, LAPTM5, CTSA, SERPINB1, TMEM50A, RPS12, PLEK, IFNGR2, ICAM1, MT-CO2, OAZ1, SYNE2, ABHD17A, C12orf75, HSPE1, CSF2RB, OSTF1, BST2, CENPN, FOSB, ARHGAP24, GNG5, CELF2, TPT1, TREM1, RASGRP2, ATG101, COMMD6, RTN4, LYN, MS4A4A, PKIG, PRSS23, RPS25, SCN9A, RAD21, ADGRE2, AGFG1, CD164, ADISSP, DAB2, NDUFC2, GNLY, EMC3, PHF19, IMPDH2, MAP1A, CFP, DEK, MCM2, C1QA, C19orf33, JPT1, CES1, CERS6, CASP8, HMGA1, PICALM, ATP6V1F, ALOX5AP, TMEM91, SLA2, HLA-B, CD9, DNAJC4, PCNA, LDHA, EHBP1L1, LYZ, MYO1F, CCL3, CLSPN, UTRN, TLE3, SUSD1, LILRB4, LGALS2, RSU1, MCM7, OAS1, BHLHE40, SNRPE, HNRNPR, MAP3K8, CMTM5, WARS1, IL18RAP, TRAM1, FCGR3A, CUX1, PSMB2, SLC25A6, PYCARD, RUBCN, DHFR, DAPP1, TAX1BP3, RTKN2, NUCLEOLIN, GRAMD1B, DPYD, ERCC1, TUBB4B, EIF4EBP1, NIBAN3, VAPA, SET, ARHGAP15, MYO1G, LAIR1, BTK, PIM2, LST1, LSM5, HNRNPA3, CENPM, CST7, HSP90B1, RPL4, TLK1, CXCR4, TBC1D10C, H2BC11, TNRC6B, EEF1A1, MBD2, LEPROT, DERL3, GABARAP, LCN2, CD3G, LSM6, ZDHHC4, RPL12, CCDC186, RXRA, PTP4A2, ATP5PF, CYSLTR1, PTGES3, PDIA4, SLC15A4, SNRPN, ATP2B1, VAMP8, LYL1, PRDX6, IGFLR1, SCAMP5, TXK, LILRB2, TNFRSF25, MARCKS, SLC7A7, CTSC, SEM1, PGLS, COBLL1, ADAM28, PPIA, RUNX3, ATP5MJ, CTSW, RPL30, MTURN, NSD3, RCAN3, CD8A, RAB32, SNX18, GRINA, SH3BP2, MKI67, SOD1, ATOX1, TUBB, WDFY4, SPI1, HK3, YWHAQ, HNMT, TBXAS1, CENPF, RPS29, THEMIS2, AKNA, CKS2, P4HB, NCAM1, ELF1, RPS28, NAIP, MCM4, LRP1, AIF1, CD52, PF4, DYNLL1, ZWINT, CLEC2B, CMC1, CSK, SLC40A1, DDX39A, MYL6, CTSB, PTGDR, HES4, MLH3, CPVL, DUSP5, DNAJC7, CLEC4C, DNMT1, SNAP23, P2RX5, NR4A1, RNH1, LYAR, ARHGDIB, SUPT4H1, BBLN, MBP, SEC61G, SLC2A6, PRKCB, ID2, FAM3C, HLA-C, FCER1A, BIRC3, VPREB3, CXCL16, NUDT1, MAP1LC3B, IFI6, MBNL1, MT2A, ICAM2, LDLRAP1, FDPS, CYP1B1, SAMSN1, BANF1, PLAC8, TIMP1, RPS13, PAK1, EAF2, CXXC5, HNRNPF, RPL36A, RPL17, CENPH, NDRG2, XCL1, TNFAIP2, PDIA3, CTSH, MYL12A, MZT2A, VCAN, COX7A2L, TSC22D4, SATB1, DNAJC9, HLA-DRA, SRP14, REL, KPNA2, KIF22, TMEM106C, CXCR3, RNF144B, OAZ2, CKLF, RAB31, SCN1B, TPM2, MX1, NASP, CARS1, H4C3, CD4, SLC11A1, RNASE2, UQCRQ, TGFB1, CARD16, CA2, HSPD1, NLRP3, CBX5, SMARCB1, DHRS7, ITM2A, HLA-DQA2, CDK2AP2, CD300E, MT-CO1, TCOF1, ANAPC11, SUN2, MAP2K6, SELENOH, CD300LF, SMCHD1, CLEC1B, RRM1, SMC1A, CLEC4E, CTSL, TPM4, CCDC50, CD72, TAGAP, PDLIM5, MGAT4A, S1PR5, GPAT3, RPL31, RDH11, GAPT, GLRX, RGS2, C5AR1, ADAM19, LMNA, LCK, CBX3, PPA1, WDR1, RRAS, MKRN1, RPL3, FUT7, CRTAP, AP2S1, PEBP1, S100A11, ZEB2, SPON2, RUBCNL, CORO1C, NPM1, RAB10, SFT2D1, RPL5, NUMB, RASSF2, NME1, MIF, PKN1, SFT2D2, RPS11, CKB, ACRBP, ELOB, ITGAX, CCT5, ATP5IF1, TMEM176A, MYH9, MORF4L1, FEZ2, NDUFS6, SELENOT, ATP6V0D1, SKA2, MT-ND2, PPP1R14B, MFSD1, POLE4, TTC38, CALM2, AREG, PPP1R15A, TMEM176B, GRK2, RRBP1, COTL1, GRB2, ATP5F1E, ZYX, STOML2, RBM47, SUB1, CD33, NDUFV2, RAP1A, SCP2, RPS2, F13A1, DUT, TLE5, GSTP1, PBXIP1, PIK3AP1, RPS6KA4, USP1, GZMK, RPSA, ERN1, EIF3L, ENO1, SH3YL1, CNPY3, SSR1, EIF2AK1, APMAP, EVI2B, PLXDC2, PARP1, IER3, PPM1K, HLA-A, TUBA1A, FKBP8, ACTN1, IQGAP1, CTSZ, MTPN, PRDX5, SNCA, CKS1B, UBE2R2, CMPK1, IFI27L2, CAMK1, CFAP119, FTH1, TMEM40, TXNIP, MYADM, BRI3, HSP90AA1, PTP4A3, TPM3, GSTO1, RAC1, KLRD1, WBP2, CEBPD, CD247, GDI2, SPCS2, B4GALT1, LDHB, ANXA1, AHR, ALDH2, PDLIM1, NOP10, GPM6B, PGD, AHNAK, HMGB2, A1BG, TTC39C, CAP1, CD86, RPL18A, IRF4, HMOX2, GASK1B, RPL27A, E2F1, PTMS, FOSL2, NDUFB1, HIGD2A, NUCB2, ANP32B, FCGR2B, ISG20, UBL7, GINS2, RALY, LY6E, H3C10, ARHGAP18, POU2F2, CDKN2D, ATP5F1C, PLP2, IFITM2, TSC22D1, ETS1, ADGRG1, RAB11FIP1, SH3BGRL2, APOBEC3A, CD79B, OCIAD2, MEGF9, ATG3, H3-3B, NOP53, ANXA7, H2AJ, IDH2, MPIG6B, TNFSF13B, AP3S1, PLSCR1, TNF, MTSS1, MGAT4B, CAPZA2, ITGB7, RUNX2, RPLP0, VCL, SULT1A1, HMOX1, IER2, TYMS, FKBP11, ILK, PLAAT3, RBBP6, PPM1G, UGCG, PSAP, LTA4H, PPP1CA, CTSS, IRF7, VSIR, NEXN, MACROH2A1, GPBAR1, CCL4, STK17A, HIF1A, MCM3, ARRB2, PRMT2IP, RNF213, SH2D1A, ENTPD1, ZNF106, NCF2, ITGAM, HLA-DOB, CASP1, G0S2, LAP3, CCNB2, CLDN5, ADGRE5, RPL7A, PPP1R18, CCDC85B, SLC31A2, JCHAIN, GCHFR, FCHSD2, DUSP2, SRSF6, PIM3, RABGAP1L, HNRNPAB, IRF1, SERBP1, FCRLA, SYNGR2, CALM3, SCPEP1, LSP1, P2RY14, CHD9, EIF3E, SELENOS, PIK3IP1, ZFP36, BSG, HNRNPA1, PCSK7, RETN, UNC93B1, PTTG1, CAVIN2, TPPP3, ITGB1, CD2AP, PRXL2A, STRAP, CCDC88A, C9orf72, POLR2L, BNIP3L, PDE3B, PIP4K2A, BIN2, WASF2, MZT2B, CCT8, SDCBP, TXN, CD5, PILRA, KCTD5, KCNK6, TACC1, HMGN3, IRF8, MYC, MAD2L1, TPR, GNG11, TIMP2, PRAM1, SMC4, AP2A1, ANXA6, CLIC1, MAP3K7CL, CEP78, ACSL1, RNF130, IL17RA, CCL5, CYTH4, ISCU, NDUFAF3, KLRG1, RPL10A, LGMN, DDX17, CD68, RPL14, SPCS1, RHOB, RPL13A, KLF4, PLXNB2, CD22, RPS18, ST14, ABI3, RPA1, MEF2C, RPL11, RBX1, RHOA, ARID3A, MT-ND5, MNDA, AHCY, SAMD3, SELENOF, SWAP70, MYDGF, NELL2, NT5C3A, LYPD2, CDCA7, CXCL8, GLIPR2, KIF2A, SEC61B, ITM2C, BLK, IRAK3, HSH2D, HBA1, BLVRA, AQP3, CSTB, GNG7, FGFBP2, PDIA6, IER5, HLA-DRB5, SLBP, SQSTM1, RICTOR, PGRMC1, SERF2, DSE, NFAM1, FMNL1, PSMB3, TRAT1, FKBP2, MGST1, MANF, ODC1, CD69, ARL6IP5, HLA-E, HM13, LRRFIP1, RPL13, NRGN, HNRNPH1, CBX6, S100A8, CD2, HNRNPD, PYHIN1, CARD19, XBP1, TMEM219, ARL4C, NDUFA11, HLA-DMA, CAPNS1, N4BP2L2, CTSD, RHOH, GPX4, CD24, C1QBP, SELL, ARHGAP45, PSMB8, GATA3, CAT, RGS19, FAM110A, C1orf162, RASGEF1B, PTGDS, CCND3, AQP9, C1orf21, TNFRSF13C, UQCR11, APOBEC3G, LUC7L3, PHB1, PHACTR2, CRIP1, SAR1A, EMILIN2, COMT, PLAAT4, TYROBP, SOCS3, HLA-DRB1, NHLRC3, SRSF3, SYPL1, EMP3, TOP2A, GPCPD1, PPDPF, HLA-DQB1, FCER2, LTB, RAB27B, SNRPB, GFI1B, RPS4X, JUN, RBBP7, ATP6V0B, KLF6, CCT2, RPL38, IL2RG, FGR, C19orf38, MARCHF1, RNASET2, METTL9, LILRA1, MRPL36, TFDP1, SAMHD1, KLRF1, H2AZ1, VEGFB, AKAP19, UBB, RPL10, DBNL, UBE2J1, CDKN1C, ANP32E, RSRP1, ODF2L, PDCD10, METRNL, EEF1B2, ZFP36L2, FCMR, TMEM258, FLNB, PTPRE, RPS27, KCTD12, SARAF, CALR, RAB3D, PPT1, STXBP2, JAK1, CAPG, COMMD3, TNFRSF18, HSPA5, SDF2L1, CD300A, RHOG, NDFIP1, SPINT2, CALHM6, PLPP5, LGALSL, TNFRSF1A, NDUFB4, CYB561A3, CDH23, SH3BGRL3, PLBD1, BANK1, ZCCHC7, ARPC1B, BLNK, USP15, ATF7IP2, ANXA2, TNNI2, SNX2, CHP1, ITGAL, LILRA2, MYD88, RPS15A, OGFRL1, LY86, SVIP, CTTN, CTLA4, NHERF1, HSPA8, EVL, APP, NGLY1, USF2, MYBL1, RAB8A, RAD51AP1, VAMP5, CDC42SE1, NDUFB2, NCOA4, REPIN1, AKIRIN2, SNN, NFKBIZ, GNS, H2AZ2, SLC25A5, FCER1G, PLAUR, UBE2T, CD163, GNAS, PHACTR1, ZAP70, RGS10, ARPC2, PDCD4, MOB1A, RGS1, ATP5F1B, TKT, IFNGR1, CACYBP, OGA, PRDX2, ARID5B, DBI, MXD1, RPL24, SEC11A, TNFRSF1B, RPS19, BACH1, RPS4Y1, SMC3, YWHAH, ILF2, BTG1, TMEM8B, HCST, TSPAN33, PPIB, FERMT3, PIK3R1, ACTN4, RORA, RAC2, QPCT, DNASE1L3, NUSAP1, WIPF1, SIRPA, RPN2, RPL23A, RPS20, AP1S2, PCLAF, PGAM1, SH2D1B, RBP7, SOX4, KLRC1, ASAH1, LAPTM4A, IL3RA, DAZAP2, CIAO2A, EZH2, LCP1, NKTR, PFKFB3, SPNS3, CFD, FGD2, FCGR2A, RPS14, GAS6, SH3BGRL, MYL9, CD1D, S100B, GAPDH, MS4A1, TPP1, TSC22D3, PSENEN, RRM2, PPM1J, CST3, HVCN1, RPS5, ATP6V1B2, TNFRSF21, ATP1B3, TUBA1C, CX3CR1, SNRPD1, STOM, N4BP2L1, IL1B, SPCS3, RPS21, ACP1, PLD4, HNRNPA2B1, LSM2, RPL36, NOSIP, QKI, C3AR1, CD302, SRGN, SAT2, ITGAE, PSMA4, NCF1, EBP, NHP2, TMED10, SNRPF, TPD52, CD53, CD81, NCK2, STAT4, NAA38, RALGPS2, ETFA, TBC1D4, HACD4, RPS17, ENKUR, HSBP1, MSRB1, CRBN, NDUFB7, LAMP5, TESC, COX5A, SUPT16H, CSF2RA, LITAF, PRELID1, RAP1B, PTCRA, DSTN, CD79A, ABHD15, RPS27A, STK4, FBXO5, SYNE1, C12orf57, MAPKAPK3, DDOST, CD19, AKR1C3, COX7B, ATP5F1A, SCT, NINJ1, CENPW, SOD2, EIF3G, S100A4, RHEX, CD74, SNRPD3, STX11, PACSIN1, NCR3, CMIP, TFDP2, ACAP1, YWHAE, RPS8, MYBL2, HMGN1, KLF10, ITGB2, TLR4, VPS29, BST1, GBP5, LIG1, SLC2A1, KLRB1, SRP9, HINT1, CD55, CYBB, FHIT, IFI30, COPE, SLC43A2, MGAT1, MS4A6A, COPS3, SNX10, NAP1L1, TMC6, FLT3LG, GCA, IDH3A, SYK, CENPU, TLR2, PECAM1, GALNT2, H2BC21, SLC7A5, CAPZB, LGALS3, SPIB, DTYMK, SMIM14, SLC2A3, PGK1, SYTL3, S100A9, GP9, MAX, B2M, ASPM, LILRA4, DMTN, SSR3, YPEL3, SEPTIN7, OSCAR, EIF5A, TCL1A, ATP13A2, CD36, RPS23, CDKN3, HDDC2, INSIG1, RIPOR2, FCGRT, TENT5A, PFN1, TK1, ERP29, CCR1, LAIR2, MAL, TSPAN13, ASGR1, IL1RN, RTN3, OGT, SPTSSB, NICOL1, ST6GALNAC4, MCM6, RARA, RFC4, RPL22L1, LILRB3, TRAF3IP3, PTAFR, ALYREF, CAPN1, TCF4, FABP5, MPP1, GZMA, RPS6, ETS2, RPS3A, SPNS1, CNIH4, NAGK, ANXA5, DUSP6, CLDND1, ARPC3, BCAP31, TOMM7, TUBA1B, CSF3R, LILRA5, RAN, PDZK1IP1, CHST12, GAS2L1, PTPN6, RPL21, NOP56, SMCO4, ISG15, STX7, PSME2, VIM, IGSF6, PRDM2, LEF1, IL32, LEPROTL1, AOAH, GSN, FOLR3, PCGF5, DNAJB6, MRPL51, MBOAT7, ESAM, SCARB2, TNFSF10, UBE2C, MARCHF2, CLEC12A, SORL1, RNF5, CERS2, RABAC1, OXNAD1, TIGIT, ZFP36L1, ANKRD44, MAPKAPK2, LRRK2, TCF7, CD8B, ADA2, HOPX, CORO1B, LAMTOR4, VASP, SSR4, MCM5, C1orf56, YBX1, UCP2, S100A10, DCPS, COX6C, PA2G4, RILPL2, RPS16, CLEC7A, VMP1, CHCHD2, FKBP1A, GYPC, BCL7A, CD3D, AMD1, YPEL5, TRAF4, ZFAT, CSF1R, HIGD1A, SEPTIN6, LAMTOR2, ENY2, RNF19B, NKG7, GABARAPL2, ARRB1, ADIPOR1, RAMP1, RPLP2, PASK, ADA, DRAP1, SNRNP25, NUP214, IFT57, LGALS9, DOK2, TMEM109, MIF4GD, CDC42SE2, ARF1, PRKAR2B, GTF3C6, CLN8, BLOC1S1, WSB1, NUDT16, RPL35A, TRAPPC1, TMSB4X, TPI1, JUND, GNAQ, LMO2, SP110, FPR1, PRDX1, RPL19, RPL7, TMEM14C, TMBIM1, GNAI2, BEX3, SIDT1, JAML, HMGN2, CEBPB, H2AC6, NAAA, MZB1, SIVA1, COX8A, PAX5, DDIT4, NCOR2, PSMA2, SMC2, PTPN4, UBE2F, H1-2, ACTR2, BLVRB, APEX1, ADGRE1, SERPINF1, SERP1, TSHZ2, ITGA2B, HPRT1, TM9SF2, ATAD2, PARP10, COXFA4, PSMD8, HLA-DPA1, H3-3A, ZNF706, TGFBI, CD38, TMED2, VDAC3, HLA-DPB1, UBAC2, RPA3, HMGB1, CIITA, MS4A7, CIMAP1B, MIIP, FOXP3, RPS10, TMEM156, CLTA, CD27, CD44, NOTCH2, ARPC5, TUBB1, LGALS1, CYBA, NPC2, TRABD2A, MGST2, SLC16A3, MAFB, GNG2, CLEC4A, CLIC3, APLP2, MDM4, CAPN2, RPL37, STAB1, PPM1N, FCGR1A, DDAH2, GADD45A, CD3E, STMP1, RBM39, DAD1, GPR183, CDC42EP3, TAGLN2, TNFRSF4, LMAN1, EIF4A3, NAPA, DMXL2, MATK, SSRP1, LSM3, PTMA, ATF4, SNX3, CREB5, ALOX5, TSEN54, ARPC5L, MPEG1, GMPR, RHOC, CFLAR, PTGS1, YBX3, IL2RB, PRKAR1A, SPN, FBXL5, RPL22, SERPINA1, RGS18, PRCP, CAMTA1, HELLS, FTL, SEL1L3, GLIPR1, GNA15, LAMTOR1, TLN1, CYRIB, IFIT3, PPBP, CENPX, GLUL, DUSP1, SMIM3, BNIP2, CARHSP1, CIRBP, MIDN, SKAP1, LACTB, IL7R, LSM4, SPARC, BID, BCL11A, SIT1, HLA-F, CD14, SMIM5, PLEKHO1, BCL6, EFHD2, TCIRG1, PKM, HSP90AB1, LY96, AP2M1, GZMM, KIAA0930, CSTA, UBL4A, LAT, NFKBIA, ANKRD12, TUBA4A, CCNL1, VPS28, MMD, TPM1, SUMO3, CHST2, SMOX, MLF2, BATF3, ACTB, TALDO1, CLU, LRRC25, BASP1, CPPED1, TCF7L2, GGH, CHEK1, CDT1, TMEM140, PARVB, S100A6, CDA, TUBB6, ERH, TSPAN3, TMED9, DPYSL2, CCDC167, CD40, CDK1, HRH2, HLA-DQA1, LILRB1, CARS2, LYST, ZNF703, GRN
Column: 41467_2024_48073_MOESM6_ESM.xlsx-F-scRNAseq-cluster-markers-Unnamed_7

Genes (367): IFI16, IER2, OAS3, MGAT4A, ZFP36L2, PARP10, CTSS, S100A9, DYNLL1, TMSB10, PFN1, EFHD2, MNDA, ALOX5AP, RPL28, FAU, CCDC85B, EGR1, RPSA, NFKBIA, MYCT1, RPS26, TMEM219, SVIP, PTPRC, DOCK8, RPS27A, IL32, NCF1, LMO2, TOMM7, SNRPG, RPS29, RPL26, RPL23A, TSPAN13, PLSCR1, MYL12A, IFITM2, IFITM3, ISG20, GBP1, SRSF5, TSC22D3, CD9, SAMHD1, PLEKHO1, OAZ1, LYZ, IRF7, RPL38, ATP2B1, NAMPT, CD74, HLA-DRB5, H1-10, RPL12, JAML, OAS2, RPL37A, CEBPD, ITGB2, TCL1A, DYNLT1, PPP2R5C, RPL18A, YWHAB, RPS15, EEF1A1, GABARAP, RPS18, DAD1, RPL23, RSRP1, EPSTI1, SH3BGRL3, NICOL1, GIMAP4, MT-ND6, MPEG1, RPL10, RNF213, PIK3IP1, S100A4, FCGR1A, NT5M, ARHGDIB, RPL5, RAP2B, HIF1A, SPN, UQCR10, DMTN, NACA, SLFN5, CCL3, CAST, H4C8, PIK3R1, IFIT3, RPS25, RAC1, RPS10, RPS2, LRRK2, AREG, ILK, HSPA1A, GIMAP7, TLN1, ICAM1, PLAUR, MX1, EHBP1L1, RPL6, OAS1, CDC42EP3, PKM, GADD45A, SPARC, RPL7A, GSTO1, PSME2, VMP1, MX2, MPP1, PNRC1, CD36, TYMP, VIM, LAP3, S100A6, ARPC5, HSPA8, SIRAL2, TGFB1, EEF1B2, RPS4X, RPL3, RBBP6, SAMSN1, RPS3, APOBEC3A, PLEK, NFKBIZ, ANXA1, CCL3L1, GNLY, VAMP5, CD300E, S100A11, EIF3K, LST1, GP9, NCK2, UBAC2, RPL19, RPS8, TPST2, JUNB, TRIM22, CYBA, CAPN1, RACK1, APOL6, RPL11, RPL14, NPM1, RPS12, FLNA, RAB11FIP1, GRN, SELL, COX7C, PARP14, MAP3K7CL, LTB, DDIT4, RPL27, MYADM, SUB1, RPL8, IL2RG, RHEX, DDX5, AHNAK, RPL36, FYB1, STAT1, RPL9, SAMD9L, CD83, RPS17, RPS27, SIGLEC1, SGK1, SP110, CARD16, CD69, HLA-DRB1, TNFSF10, PRF1, IFIT1, TUBA4A, TPM4, RGS2, CCND3, RSAD2, RPS7, RPL7, GNAS, RIPOR2, FCGR3A, TYROBP, YBX1, IFIT2, RPL32, STAT2, SERF2, USF2, CLIC3, BTG1, CARD19, S100A10, CLDN5, RPL24, CCL4L2, DUSP1, FKBP1A, LGALSL, LGALS9, JUND, DENND2D, ARPC1B, GLIPR1, BST2, SAMD9, TAP1, RPL34, CD7, IL1B, SMAP2, PDLIM1, TMEM40, RPLP2, UBL4A, TXNIP, RPS19, TUBA1C, BRI3, GZMK, ERH, SPON2, RPS5, RPL13, RPL39, MT2A, DDX17, CD48, IFI44L, RPL21, IFI35, SLA2, RPLP0, JUN, SRGN, CLEC12A, EIF2AK2, UCP2, GBP5, HLA-DQA2, PARP9, DUSP2, RPS13, RPL37, RPS23, RPS24, RPL35A, RPS14, RPS21, PLAAT4, RPL35, RPS28, RPL22, RPL36A, TNFAIP3, NRGN, FGL2, IFITM1, NKG7, TNFSF13B, RPS6KA4, CTSZ, TMEM176B, RPS11, MOB4, IFI27, PFDN5, UBE2L6, FOSB, SLC25A6, RPS16, RPS3A, PLAC8, FOS, CXCR4, RPL29, RPS6, WARS1, LY6E, COMMD6, FERMT3, XAF1, HNRNPA1, SERPING1, RPL30, CD44, GPR183, CCL4, ATP5F1E, PSMB9, ODC1, CIRBP, RPL13A, KIF2A, EEF1D, DUSP6, CDKN2D, KLF2, SNX3, BTF3, SMIM3, KLRB1, RPL27A, FCER1G, RPL41, CKS2, CXCL10, CX3CR1, SAT1, HLA-F, LTA4H, RPL31, HLA-DQA1, HLA-C, PLBD1, RPL10A, GIMAP1, UBA52, RAMP1, AIF1, IFI6, BCL2A1, CXCL8, HLA-DRA, ISG15, IFI44, CISH, G0S2, COX5A, ANXA6, S100A8, CD52, NCOR2, ABI3, GAPDH, KLF4
Column: 41467_2024_48073_MOESM6_ESM.xlsx-G-scRNAseq-DEGbyTherapy-Unnamed_7

Paper: PMC11078958
